Paper: PMC11618106
Gene lists read by software from the paper's tables and supplementary files (Rummagene). Names were converted to human gene symbols, whatever the organism studied; row order is not kept.

Column: fonc-14-1435056.nxml-Table_3-Gene_s_with_Mutation_Present
Genes (6): RAD51 ATM BRCA2 ARID1A CHEK2 NBN
